Gene lists read by software from the paper's tables and supplementary files (Rummagene). Names were converted to human gene symbols, whatever the organism studied; row order is not kept.

Genes (9): CD86 GFAP MAFB MMP9 MRC1 MSR1 PECAM1 TJP1 TLR4
Column: 12974_2021_Article_2170.nxml--Antibody
Caption: The antibodies that were used in the study are listed in Table **1**  Primary antibodies used in this studyCD206CD31CD86Claudin-5GFAPHistone H3IBA-1MAFBMMP9MSR1MyD88NF-κB p65Pan-cadherinPrx1TLR4ZO-1β-actin

Paper: PMC8223381
